Paper: PMC7940600
Source: Rummagene, which extracts columns of genes from supplementary tables. Genes are given as human symbols even where the study used another organism, and not in the table's order.

Column: v1.xml-Table_II-Gene_ID
Genes (33): DMD, CLPP, SMYD1, ERBB2, MAPT, FOXO1, NR4A1, STK11, PSEN1, PPARGC1A, TLE3, KDM5A, HTT, CYP1A1, UCP1, HNF4A, RYR1, ESR1, PLA2R1, EGFR, NR4A3, PKM, RICTOR, MYC, TP53, INSR, RB1, TGFB1, APP, IGF1R, OGA, CAB39L, ZNF106
